Paper: PMC11586776
Gene lists read by software from the paper's tables and supplementary files (Rummagene). Names were converted to human gene symbols, whatever the organism studied; row order is not kept.

Column: mmc1.pdf-6-FAM230F
Genes (5): SLC25A1, DGCR6, DGCR2, PRODH, TSSK2

Column: mmc1.pdf-6-CLTCL1
Genes (8): SEPTIN5, MRPL40, CDC45, HIRA, CLDN5, GP1BB, C22orf39, UFD1

Column: mmc1.pdf-6-TBX1
Genes (6): ARVCF, DGCR8, COMT, GNB1L, TANGO2, TXNRD2

Column: mmc1.pdf-6-MIR1306
Genes (6): RANBP1, RTN4R, CCDC188, TRMT2A, ZDHHC8, DGCR6L

Column: mmc1.pdf-6-USP41
Genes (7): SNAP29, KLHL22, SERPIND1, MED15, PI4KA, SCARF2, CRKL

Column: mmc1.pdf-6-AIFM3
Genes (6): SLC7A4, LZTR1, RIMBP3B, P2RX6, HIC2, THAP7

Column: mmc1.pdf-8-TSSK2
Genes (8): HIRA, CDC45, GSC2, UFD1, MRPL40, CLTCL1, C22orf39, SLC25A1

Column: mmc1.pdf-8-CLDN5
Genes (7): COMT, SEPTIN5, RTN4R, GNB1L, GP1BB, TBX1, CCDC188

Column: mmc1.pdf-8-USP41
Genes (8): SLC7A4, MED15, KLHL22, SCARF2, SERPIND1, LZTR1, THAP7, PI4KA

Column: mmc1.pdf-8-SNAP29
Genes (7): AIFM3, YPEL1, P2RX6, LRRC74B, HIC2, CRKL, RIMBP3B

Column: mmc1.pdf-8-TMEM191C
Genes (7): PPIL2, YDJC, RIMBP3C, SDF2L1, UBE2L3, MAPK1, CCDC116
